Paper: PMC13705115
Gene lists read by software from the paper's tables and supplementary files (Rummagene). Names were converted to human gene symbols, whatever the organism studied; row order is not kept.

Column: v1.xml-Table_1-Gene_ID
Genes (13): TOM1, MAP4, TGOLN2, RRBP1, PTMS, LCP1, PGRMC1, RTN1, GPI, GYG2, CDS2, SPAG9, TJP2
